Paper: PMC6272106
Gene lists read by software from the paper's tables and supplementary files (Rummagene). Names were converted to human gene symbols, whatever the organism studied; row order is not kept.

Column: CAS-109-3853-s010.doc-0-Genes
Caption: Detailed information of cell lines used and cell‐related experimental procedures are described in Doc **S1**  Click here for additional data file
Genes (9): CDX1, CDX2, GAPDH, HEPH, LGR5, MUC2, SALL4, SPARC, TFF2

Column: CAS-109-3853-s005.xls-List_of_upregulated_genes-Unnamed_3
Caption: broadly, mRNA microarray analyses using CDX‐transduced MKN7 and TMK1 cells were carried out (Tables **S1**)  Click here for additional data file
Genes (823): AADAC, AAMDC, ABCA1, ABCA5, ABCF2, ABCG1, ACOX1, ADAM19, ADORA2B, AGO4, AHNAK2, AHR, AKAP12, ALCAM, ALDH1A2, ALDH2, ALDH3A2, ALOX12B, AMN, ANK3, ANKRD10, ANKRD17, ANKRD36B, ANO4, ANO7, ANO8, ANTXR1, ANTXR2, AP1S2, APOBEC3B, APOE, APOL2, AQP9, ARAP2, ARHGAP42, ARHGAP45, ARID1A, ARID5B, ARL14, ARL15, ARL4A, ARMCX3, ARMH4, ASPHD1, ATF3, ATF7IP2, ATL1, ATOH7, ATOSA, ATP2C1, ATP5MC3, ATP6V0D2, ATP8A2, ATP9A, ATXN1, AZI2, AZIN1, B3GNT5, BACE1, BACH1, BAZ2B, BBS12, BBS4, BBS9, BCAN, BCL6, BDH2, BEND4, BEND6, BLNK, BLZF1, BRAF, BTG1, C12orf56, C17orf67, C19orf18, C6orf141, C6orf15, C6orf52, CA13, CA2, CABLES2, CABP4, CACFD1, CACNB3, CAMK2D, CAMSAP2, CASP6, CATSPERB, CBFA2T2, CBR4, CBX2, CBX4, CC2D1B, CCDC112, CCDC14, CCDC92, CCL20, CCL26, CCND1, CCNG2, CCNL1, CD36, CD47, CD55, CDC14A, CDC23, CDH2, CDK19, CDKN1C, CDKN2B, CEACAM6, CEBPA, CELF5, CEP170, CEP68, CEP95, CFHR3, CFHR4, CHCHD7, CHD2, CHMP1B, CHN2, CIART, CITED2, CLCA2, CLDN15, CLUL1, CMTM8, CNGA1, COBLL1, COCH, COL16A1, COL6A1, COPB2, CORIN, COTL1, CPEB4, CRACD, CRACR2B, CRLF1, CSRNP2, CSRP2, CXCL3, CXCL8, CXCR4, CYFIP2, CYLD, CYP1A1, CYTH2, DBN1, DCLK1, DDAH2, DDIT3, DDX17, DDX3X, DDX52, DEFB103A, DEFB126, DENND4A, DHRS2, DHRS9, DLGAP4, DLX2, DNAAF9, DNAI4, DNAJB4, DNAJC12, DNMT3A, DOCK4, DRAM2, DSC2, DSP, DST, DUSP1, DUSP6, DUSP8, EFR3B, EGLN3, EGR1, EGR2, EHBP1L1, EIF1, EIF4E3, ELAPOR2, ELF1, ELMOD3, EMP1, EMSY, ENPEP, ENPP2, ENY2, EPB41L2, EPB41L3, EPC1, EPOR, ERF, ERP27, ESM1, ETV1, EXT1, F2R, FAM117B, FAM135A, FAM13A, FAM171B, FAM43A, FAM89B, FARP1, FBLIM1, FBLN5, FBN1, FBXL20, FBXL3, FCGRT, FGFBP1, FGFR1, FKBP1B, FLCN, FLRT3, FNBP1L, FOS, FOSB, FOXA1, FOXC1, FOXN3, FOXQ1, FRY, FTH1, FYRD1, FZD4, GABARAPL1, GABRA4, GADD45A, GADD45B, GADD45G, GAS1, GATA6, GBA2, GCA, GDA, GDPD1, GEM, GFPT2, GIGYF1, GIGYF2, GLIS3, GLUD1, GNAQ, GNAT3, GNG2, GOSR2, GPR155, GPR161, GPR87, GPSM1, GRAMD1C, GREB1L, GRHL1, GRHL3, GRTP1, GSDMB, GSN, GSTA4, GTF2B, H2AC8, H2BC21, H3-3B, H4C2, H4C4, H6PD, HAP1, HAS3, HBP1, HDAC5, HDAC9, HDGFL3, HECTD2, HECW2, HEPHL1, HES1, HES2, HES6, HEXIM2, HEY1, HMCN2, HMOX1, HNRNPDL, HOXB3, HOXC4, HRH1, HSD17B14, HSPA6, HSPB8, HSPBAP1, ICA1L, ID2, IER2, IFI44, IFITM1, IGF1R, IGSF10, IKZF1, IL17D, IL18, IL23A, IL33, IL7R, INAVA, ING4, INSM2, IRS2, ISG20, ISL1, ITGAM, ITGAV, JAG1, JAM2, JCHAIN, JMJD1C, JPH3, JUP, KALRN, KANSL1, KATNA1, KCNG3, KCTD12, KCTD13, KDM5B, KDM6B, KHDC4, KIF1A, KIFAP3, KIZ, KLF10, KLF11, KLF12, KLF4, KLF6, KLF9, KLHL2, KLHL24, KMO, KMT5B, KRCC1, KREMEN1, KRT20, KRT34, KRTAP2-1, LAMC2, LCK, LCORL, LFNG, LGR5, LIFR, LIN37, LINS1, LMO4, LMO7, LNX1, LPO, LPXN, LRRFIP2, LTBP1, LTBP3, LTN1, LURAP1L, LYPD6, MAFF, MAGED2, MAGI1, MAK, MALL, MAML2, MAP1B, MAP1LC3B, MAP2, MAP4K1, MAP4K3, MARCKSL1, MATN3, MB21D2, MBD6, MBNL1, MC4R, MCC, MCOLN1, MDK, MEIS2, MEIS3, MELTF, MEX3B, MFAP2, MFF, MFGE8, MICALL2, MINDY3, MKX, MLLT11, MLLT3, MME, MMP1, MMP10, MMP11, MMP16, MMP24, MMP9, MORF4L2, MOSMO, MOSPD2, MPP7, MRAS, MSTN, MTHFR, MTURN, MVB12B, MYB, MYLIP, MYO10, MYO1B, MZF1, N4BP2L1, N4BP2L2, NAB1, NAIF1, NAV1, NAV3, NCOA2, NCOA3, NCS1, NDRG4, NDUFA10, NECAB3, NEK1, NEK11, NELL2, NFKBIZ, NIPAL2, NIPSNAP3B, NKX3-2, NLRP1, NOCT, NOL10, NOL4L, NPFFR2, NPHP3, NPNT, NPTN, NR4A2, NR4A3, NRCAM, NRF1, NRIP3, NRP2, NUDT4, NUP42, NUP58, OBSL1, ODAPH, OGA, OGN, OLA1, OR13C4, OSBPL1A, OVOL1, PAK1, PAK6, PAPPA, PAPSS2, PAQR8, PARD3B, PAX6, PBLD, PBX1, PBX3, PBXIP1, PCBP2, PCDHB10, PCDHB2, PCF11, PCGF3, PCOLCE2, PDCD2, PDCD4, PDCD6, PDE4DIP, PDE5A, PDE9A, PDK4, PELI1, PER1, PGF, PGM2L1, PGPEP1, PHF20L1, PHYH, PHYKPL, PI3, PIAS1, PIBF1, PIGN, PIGT, PIK3R1, PIK3R3, PIM2, PITX2, PIWIL4, PKIG, PLA2G10, PLA2G4C, PLA2R1, PLEKHB1, PLEKHG3, PLEKHG6, PLS1, PLXNA2, PLXNB1, PMAIP1, POLR3GL, POU6F2, PPM1B, PPP1R15A, PPP1R1C, PPP1R3C, PRDM4, PRKAR2B, PRLR, PRR15L, PRSS23, PRSS3, PTGER4, PTPN13, PTPN21, RAB11FIP2, RAB11FIP4, RAB22A, RAB24, RAB3D, RAB4B, RAI14, RAI2, RALGAPA1, RALGDS, RALGPS1, RALGPS2, RANBP17, RANBP9, RAPGEF2, RASD1, RASEF, RASL11B, RASSF6, RBBP6, RBM39, RCAN2, RELN, RERE, RERG, RESF1, RGS2, RGS4, RGS5, RIPK2, RIPK4, RIPOR2, RIT1, RLIM, RND1, RNF170, RNF44, RO60, RPH3A, RPL37, RPS10, RPS6KA5, RSRP1, RTKN, RTN2, RUNDC3B, SACK1B, SALL4, SAMD4A, SAMD9, SAT1, SATB1, SATB2, SAV1, SBK1, SCAND1, SCEL, SCFD1, SCG5, SCN9A, SDC2, SDCBP2, SEC31A, SEMA3A, SEMA3B, SEMA3C, SEMA4C, SERPINB1, SERPINB2, SERPINB5, SERPINB7, SERPINI1, SERTAD1, SFI1, SFPQ, SH3D19, SH3PXD2B, SHC4, SIPA1L2, SLC12A6, SLC16A10, SLC16A14, SLC25A25, SLC25A29, SLC25A36, SLC25A53, SLC27A2, SLC2A13, SLC37A1, SLC40A1, SLC4A5, SLC52A3, SLC67A1, SLC6A20, SLC6A8, SLC7A8, SLC8A1, SLC8A2, SLFN5, SMAD3, SMAD6, SMAD7, SMARCE1, SMIM14, SMN1, SNAI1, SNN, SNX9, SOCS2, SOD2, SOX4, SP8, SPATA17, SPEN, SPHK1, SPINK1, SPINK5, SPINK6, SPINK7, SPOCK1, SPRY1, SPTB, SQSTM1, SRGAP1, SRSF11, SRSF5, SRSF7, ST3GAL3, STARD10, STARD5, STAT3, STAT5A, STAT5B, STEAP4, STK17B, STK38L, STK39, STOM, STON2, STRN3, STX3, SUGCT, SUGP1, SYNE2, SYNPO2, SYT1, SYTL2, SZT2, TAC3, TARDBP, TAX1BP3, TBC1D22A, TC2N, TCF7L2, TEAD2, TENT5A, TENT5C, TFDP2, TFEC, TGFB3, TGOLN2, TIA1, TIGD3, TIMP1, TINAGL1, TM4SF1, TM6SF1, TM7SF2, TMC4, TMEM106B, TMEM117, TMEM132A, TMEM44, TMEM86A, TMPRSS4, TMTC2, TMTC3, TMTC4, TNFAIP3, TNFRSF11A, TNFSF15, TNNT1, TNRC6B, TNXB, TOMM40, TOP1, TOP3B, TOX, TP53, TP53I3, TP53INP1, TP53INP2, TPP1, TRA2A, TRA2B, TRIB1, TRIM13, TRIM2, TRIM22, TRIOBP, TSC22D3, TSGA10, TSPAN12, TSPAN18, TSPAN2, TSPAN5, TSPAN8, TTC21A, TTC32, TTC9, TTLL5, TUBA1A, TUBB2B, TULP4, TXNDC16, UAP1L1, UBD, UBE2D1, UBE2D3, UFM1, UGT2B15, UGT2B17, ULBP2, UPP1, USP24, USP44, USP49, USP9X, VPS13A, VPS13B, VPS13C, VPS35, WBP1, WDFY3, WDR1, WDR45, WDR72, WNT11, WSB1, WWOX, WWTR1, XCL1, XDH, XRCC4, YPEL1, YPEL2, ZBED8L, ZBTB1, ZBTB10, ZBTB46, ZC2HC1A, ZC3H12A, ZCCHC7, ZDHHC17, ZFHX4, ZFP42, ZIC2, ZNF10, ZNF117, ZNF184, ZNF19, ZNF222, ZNF233, ZNF253, ZNF280A, ZNF296, ZNF302, ZNF345, ZNF397, ZNF398, ZNF428, ZNF439, ZNF44, ZNF503, ZNF506, ZNF529, ZNF532, ZNF547, ZNF564, ZNF585A, ZNF608, ZNF627, ZNF670, ZNF738, ZNF763, ZNF77, ZNF84, ZSCAN2, ZSCAN9, ZSWIM8

Column: CAS-109-3853-s008.xls-List_of_downregulated_genes-Unnamed_3
Caption: cells were carried out (Tables S1 and S2 for upregulated genes; Tables S3 and **S4**)  Click here for additional data file
Genes (446): ABCC4, ACTL8, ADA, ADAMTS1, ADIRF, ADSL, ADSS1, AGMAT, AKR1B1, AKR1C2, ALX4, ANAPC11, ANGPTL4, ANLN, APCDD1, AQP3, ARHGAP11A, ARNT2, ARTN, ASB5, ASPM, ASS1, ATAD2, ATP2A3, ATP5MC1, AURKB, AVPR1B, B9D1, BCL2L12, BCL7C, BEX3, BIRC5, BLM, BMP2, BUB1, BUB1B, C9orf152, CA5A, CA9, CACNA1B, CACNB2, CALCA, CAMK2N1, CASP4, CAV1, CBX5, CCDC34, CCN1, CCN2, CCNA2, CCNB1, CCNB2, CDC20, CDC25C, CDC45, CDC6, CDCA2, CDCA3, CDCA5, CDCA7, CDKN3, CENPA, CENPE, CENPH, CENPK, CENPN, CENPU, CENPW, CEP20, CEP55, CEP78, CFAP44, CGA, CHEK2, CIP2A, CKLF, CLCA2, CLMB, CLYBL, COQ3, CPAP, CRABP2, CREB3L4, CSRP2, CTHRC1, CTNNAL1, CXCL1, CXCL2, CXCL3, CXCL5, CXCL8, CYP1B1, CYP4F12, DBF4, DCBLD2, DDX11, DDX28, DDX39A, DEFB1, DEPDC1, DEPDC1B, DESI2, DHPS, DIAPH3, DIO2, DISP3, DLGAP5, DLX2, DOK7, DSCAM, DSCC1, DUSP4, DUT, EDN2, EDNRB, EGLN3, EMG1, EPN3, ERRFI1, ESPL1, EVA1C, EXO1, EXOSC2, EXOSC9, F3, FABP6, FAM120C, FAM20C, FAM216A, FANCG, FANCI, FBL, FBXO21, FEN1, FERMT2, FGA, FGB, FGD2, FGFR3, FGFRL1, FH, FKBP11, FKBP15, FOXM1, FTCD, GADD45B, GAGE7, GAMT, GART, GCFC2, GEM, GFM1, GINS1, GINS2, GINS3, GINS4, GJB2, GLRX3, GNB1L, GNB4, GPD1, GPSM2, GRK5, GSTM3, GTF2H2, GTSE1, H3C8, H4C3, HASPIN, HAUS4, HBB, HBE1, HELLS, HES4, HEY1, HEY2, HHIPL2, HLA-DQB1, HMGB1, HMGB2, HMGB3, HMMR, HSPD1, HTRA3, ID2, IGFBP3, IGFBP5, IHH, IL17RB, IL20, INSL4, IPO5, ISM1, ITGB1, ITGB1BP2, ITGB3BP, ITPR1, KCNMB4, KCNT1, KIF14, KIF20A, KIF23, KIF2C, KIF4A, KIF9, KLHL23, KMT2D, KRT4, KRT5, KRT6B, KRT9, KRTCAP3, KYNU, LAMA1, LAMB1, LDHB, LETM1, LMO1, LOXL2, LRCH1, LRRC15, LTB, LYAR, MAD2L1, MAFB, MAP3K7, MAP3K8, MAT2A, MCAM, MCM10, MCM2, MCM4, MCM7, ME2, MELK, MFAP2, MKI67, MMD, MND1, MNS1, MPZL2, MRPL11, MRPL24, MRPL57, MRTO4, MSH6, MT1X, MTFR2, MTPAP, MYBL2, MYOZ3, NAMPT, NASP, NCAPG2, NCAPH, NDC1, NDC80, NEIL3, NEK2, NFATC1, NHP2, NKX2-5, NNMT, NOP16, NPM1, NPM3, NPR1, NPR3, NPTX1, NR4A1, NR4A3, NUF2, NUP107, NUSAP1, NXT1, OBSCN, OCA2, ODF2, OIP5, OLFM1, OR2H2, ORC1, ORM1, OVOL1, P4HA3, PAICS, PAPOLA, PARPBP, PBK, PCLAF, PCSK1, PDCD4, PDE4B, PDK1, PFAS, PFKFB2, PFKM, PGK1, PHF19, PIAS2, PIERCE1, PLA2G2A, PLA2G4A, PLAC1, PLEK2, PLK1, PLK2, PLK4, PMP22, PPDPFL, PPIF, PRC1, PRIM1, PRKD3, PRPS1, PRSS23, PSMB2, PTGS1, PTGS2, PTTG1, PXMP4, QTRT1, RAB26, RAD51, RAD51AP1, RAD51C, RAD54L, RANBP1, RASD1, RBFOX1, RFC2, RFC3, RFC4, RFC5, RGCC, RGL3, RHOV, RIBC2, RNASEH2A, RNASEH2C, RPL23, RPL39L, RRM1, RRM2, RUVBL1, RYR3, S100A7, S100A8, S100A9, SACK1A, SACK1D, SAPCD2, SCAMP5, SCGB2A2, SCHIP1, SDK2, SELPLG, SEMA4D, SF3A2, SHCBP1, SHISAL1, SIVA1, SKA1, SKA3, SKP2, SLC16A6, SLC25A15, SLC27A5, SLC38A5, SLC39A4, SLC39A6, SLC7A2, SMARCA1, SMC4, SMOC1, SNAP25, SNRPB, SNRPF, SNX5, SOD2, SOHLH2, SORD, SPAG4, SPAG5, SPC25, SPDEF, SRSF3, SRSF7, SSRP1, ST3GAL3, STC1, STEAP1, STMN1, SUSD2, SYNJ2, SYT13, SYT3, SYT7, TAMALIN, TCEA2, TESC, TEX14, TEX30, TFDP1, TFF1, TGFBI, TGM2, TIMELESS, TIMM10, TIMP3, TK1, TMEM141, TMEM38B, TMEM45A, TNFAIP3, TNFRSF19, TOP2A, TRA2B, TRAIP, TRAPPC2L, TRIP13, TRMU, TRNAU1AP, TROAP, TSR1, TTC39C, TTK, TYMS, UBE2T, UBXN10, UCK2, UPK1B, UQCRC2, UTP6, VIPAS39, VRK1, WDHD1, WDR74, WEE1, WFDC1, WNT10B, ZC3H12A, ZNF169, ZNF641, ZRANB2, ZWINT

Column: CAS-109-3853-s006.xls-List_of_upregulated_genes-Unnamed_3
Caption: microarray analyses using CDX‐transduced MKN7 and TMK1 cells were carried out (Tables S1 and **S2**)  Click here for additional data file
Genes (732): AAK1, ABCC3, ABHD2, ABHD3, ABLIM1, ACKR3, ACSL3, ACSS2, ADCY9, ADGRF4, ADGRG6, AFF1, AGFG2, AGPAT4, AHNAK, AHNAK2, AKAP13, AKAP9, AKNA, ALDH1A1, ALDH3A1, ALDH4A1, ALDH6A1, ALDOB, ALG12, ALPK3, AMACR, AMIGO2, ANKHD1, ANKRD10, ANKRD11, ANKRD13C, ANKRD36B, ANKRD45, ANKRD6, ANXA3, AP2A1, APC, APOBEC3B, APOL6, APOOL, AQP11, ARAP2, ARHGAP23, ARHGAP32, ARHGAP42, ARHGEF12, ARID1A, ARID1B, ARID3A, ARID5A, ARID5B, ARL14, ARL8A, ARMC9, ARR3, ARRDC3, ARSD, ARVCF, ASAP3, ASH1L, ATF6, ATL1, ATOSB, ATP11A, ATP6V0A1, ATP9A, ATP9B, ATXN1, ATXN7, B3GALT4, B3GNT5, B3GNT7, B4GALT5, BACH1, BAIAP2L1, BCAN, BCL2L1, BHLHE40, BICDL1, BIRC3, BLTP1, BMAL2, BMPR2, BORCS6, BST2, BTBD3, BTBD7, BTBD8, BTN3A3, C17orf67, C1QTNF1, C1orf116, C1orf210, CAMK2D, CAMSAP2, CAPZA1, CASP1, CASP5, CASZ1, CATSPERB, CAVIN1, CBL, CCDC186, CCDC191, CCDC69, CCDC90B, CCDC92, CCL5, CCND2, CCNG2, CCNL1, CD36, CD44, CD55, CD59, CDH24, CDKL5, CDKN2B, CDSN, CEACAM1, CEACAM5, CEACAM6, CEACAM7, CEP104, CEP126, CEP350, CEP85L, CGN, CHD9, CLCN7, CLDN1, CLDN19, CLDN23, CLDN4, CLSTN1, CLTB, CNOT1, CNTN1, COBLL1, COCH, COP1, CORO2A, CPA5, CPEB4, CRAT, CREBL2, CRY2, CRYBG3, CTNNA1, CTNNB1, CTSS, CUEDC1, CYLD, CYSTM1, DAAM1, DAPK2, DAPP1, DCAF10, DCLK2, DDX31, DDX59, DENND1C, DENND4A, DENND4C, DGKQ, DHCR7, DHRS9, DICER1, DMD, DMXL1, DNAH5, DNAJB2, DNAJB4, DNAJC12, DNAJC6, DNM3, DOCK4, DOCK5, DOP1B, DSC2, DST, DTX3L, DUSP10, DUSP6, DYNC1H1, DYNC2LI1, ECM1, EFCAB3, EFR3B, EHBP1L1, EHD2, EHF, EIF4G3, ELF3, ELP6, EMP1, EMX1, EP300, EP400, EPB41L1, EPHX1, EPPK1, EPS15L1, ERC2, ERICH1, EVI5, EXT1, EZH2, FABP3, FAM111A, FAM13A, FAM161B, FANCF, FBLIM1, FBN1, FBRS, FBXL17, FBXW2, FCGBP, FDFT1, FDX1, FIRRM, FKBP1B, FKRP, FLNB, FLT1, FOLH1, FOS, FOXN1, FOXN3, FOXO3, FRK, FSIP1, FSTL1, FUT3, FUT6, FYCO1, FZD5, GAB2, GAREM1, GATA6, GBF1, GBP3, GCC1, GCLC, GCNT2, GDA, GFOD2, GIMAP2, GJB3, GLB1, GLCCI1, GM2A, GNAI1, GNAQ, GNAS, GNB1, GNB3, GNE, GOLGA8A, GOLIM4, GPC6, GPHRA, GPR157, GPR37, GPR39, GPRC5A, GPX3, GRAMD1C, GRAMD2B, GRHL1, GRHL3, GRIK5, GRM4, GRN, GSG1L, GTF2F2, GTF2I, GXYLT1, H2AC7, HBEGF, HDAC9, HEPH, HEPHL1, HERC1, HERC2, HERC6, HES1, HILPDA, HIPK1, HIPK2, HLA-B, HLA-C, HLA-E, HLA-F, HLA-G, HMGCS1, HOXB5, HOXC6, HPGD, HSD17B2, HSPA1B, HSPA4, HUWE1, IFI27, IFI6, IFIH1, IFIT1, IFIT2, IFIT3, IFIT5, IFITM1, IGF2R, IL18, IL1R2, ILK, IMMP2L, IMPA1, INSIG1, IRF2BP1, IRF9, ISG15, ITGA2B, ITGA6, ITGB4, ITGB8, ITPR3, ITPRID2, IVNS1ABP, JPH3, JUN, KANSL1, KAT2B, KAT6B, KAT8, KCNU1, KCTD1, KDM4B, KDM6A, KDM6B, KIAA0319L, KIAA1217, KIF3B, KIZ, KLHL28, KLK10, KLK4, KMT2A, KMT2C, KMT2E, KMT5B, KRCC1, KRT14, KRT16, KRT20, KRT78, LAMA3, LAMB3, LAMC2, LANCL2, LARP1, LCORL, LDLR, LGALS3BP, LGALSL, LIMA1, LIPH, LMO7, LNPK, LPAR6, LPIN1, LPP, LRP10, LRRC31, LRRC8A, LRRFIP1, LSS, LYST, MACF1, MAFG, MALL, MAN2A1, MAN2A2, MANSC1, MAP2, MARVELD3, MAST4, MAVS, MB, MBD1, MBNL1, MBOAT2, MECP2, MED13, MED15, MELTF, MGAT4A, MGLL, MICOS10, MIER3, MLXIP, MMAB, MMP25, MMP28, MNT, MRM1, MT3, MTA3, MTCL2, MTF1, MTHFR, MTHFS, MTMR2, MUC1, MUC16, MUCL1, MVK, MVP, MX1, MYBL1, MYCBP2, MYL10, MYO10, MYO1B, MYO1C, MYO1D, MYO5A, MYO5B, MYOF, MYPN, N4BP2L2, NAP1L4, NBEAL1, NCKAP1, NCOA1, NDUFB2, NFAT5, NFIA, NFIX, NIPAL2, NIPAL3, NIPBL, NLK, NOL3, NPNT, NR1D2, NRP1, NTN4, NUTM1, OAS2, OGN, OPN3, OR13C4, OSBP2, OTUD5, OTULIN, P3H2, PADI2, PAPSS2, PARD6A, PARD6B, PARG, PAX6, PBX3, PBXIP1, PCGF2, PDCD6, PDE4C, PDE8A, PDP1, PDPK1, PELI2, PHLPP2, PHTF2, PI3, PIAS1, PICK1, PIK3R3, PIP4P1, PIP5K1B, PKIB, PKP1, PLA2G4C, PLAAT2, PLCB1, PLCD1, PLCE1, PLEC, PLEKHA6, PLPP1, PLSCR1, PLXNA2, PMEPA1, POF1B, POU2F3, PPL, PPP1R10, PPP1R12A, PPP1R3D, PPP2R3A, PPP6R2, PRKCA, PRMT2IP, PRR12, PRR15L, PRRC2C, PRRG4, PRSS3, PRSS33, PSG3, PSMB5, PTDSS1, PTK6, PTPRA, PTPRB, PTPRF, PTPRK, PUM1, QRICH1, RAB11FIP3, RAB11FIP5, RAD50, RAD51B, RAI14, RALGPS1, RANBP9, RAP2B, RAPGEF2, RAPH1, RASAL2, RASEF, RASSF3, RBCK1, RBPMS, RC3H2, RCBTB2, RFX7, RGS2, RHAG, RIOK3, RIT1, RLIM, RMC1, RNASEL, RNF213, RNF24, RPA3, RPRD2, RPS6KA4, RRAGC, RSPH1, RTN2, RTN4, RUBCN, RUFY2, S100A10, SACK1B, SAMD4A, SAMD9, SATB2, SCD, SCNN1B, SDCBP2, SELENBP1, SEMA3C, SERPINB7, SERPINI1, SERTAD2, SH2D1B, SH3BGRL3, SH3GL3, SHISA4, SHOX2, SIPA1L3, SLC10A7, SLC11A1, SLC12A6, SLC19A2, SLC20A2, SLC22A23, SLC22A4, SLC26A2, SLC35A3, SLC35F3, SLC44A3, SLC4A4, SLC52A3, SLC7A1, SMG1, SMIM3, SMPD1, SND1, SNPH, SNRPE, SNTB2, SON, SORL1, SOST, SOX4, SP2, SPEN, SPINK5, SPINK7, SPTAN1, SRCAP, SREBF1, SRGAP1, SRRM2, ST7L, STAT4, STEAP4, STMN3, STON2, STPG1, STRN3, STX3, STXBP4, SUPT6H, SYNE2, SYNJ2BP, TAPBP, TASOR2, TBC1D2, TBL1X, TCF7, TDG, TEF, TFPI, TGFA, TGFB2, TGFB3, TGFBR3, THAP6, THBS1, TIGD7, TJP3, TLCD5, TM7SF2, TMC4, TMEM125, TMEM139, TMEM170A, TMEM176A, TMEM259, TMEM45B, TMTC3, TNFSF10, TNK2, TNRC6B, TOLLIP, TOM1L2, TOX3, TP53BP1, TP53INP2, TP63, TPRG1, TRAFD1, TRAK1, TRAPPC10, TRAPPC9, TREX1, TRIM11, TRIM31, TRIM33, TRIM36, TRIM8, TRIO, TRIOBP, TRIP12, TRMT10B, TSPAN8, TULP4, TYRO3, UBE2I, UBL3, UBOX5, UBR2, UBR4, UHMK1, UNC13B, USP31, USP34, USP54, USP6, USP9X, UTRN, VAV3, VCPIP1, VOPP1, VPS13A, VPS13B, VPS13C, VPS35, VRK3, VSIR, VWA5A, WASF1, WASL, WIPI2, WNT5A, XAF1, XCL1, XIAP, YPEL2, ZBTB1, ZBTB34, ZBTB43, ZBTB7A, ZBTB7C, ZC4H2, ZCCHC7, ZDHHC14, ZFP36, ZFP36L1, ZFR, ZFYVE1, ZFYVE26, ZKSCAN1, ZNF324, ZNF354A, ZNF398, ZNF503, ZNF562, ZNF585A, ZNF678, ZNF70, ZNF703, ZNF710, ZNF718, ZNF792, ZXDB

Column: CAS-109-3853-s007.xls-List_of_downregulated_genes-Unnamed_3
Caption: and TMK1 cells were carried out (Tables S1 and S2 for upregulated genes; Tables **S3**)  Click here for additional data file
Genes (321): ABCG2, ACKR3, ADA, ADAM10, ADGRF1, ADGRG2, ADISSP, ADORA2A, AGFG2, AHI1, AKR1C3, ALDH1B1, ANAPC15, ANKFN1, ANLN, AOPEP, AQP3, ARTN, ATAD2, ATP6V0A4, ATP7B, AXL, B3GNT3, BACE2, BAG1, BCAR3, BIN1, BLMH, BTC, C1QBP, C1QTNF6, CALB2, CALCR, CALU, CAV1, CAV2, CBX5, CCDC80, CCNA2, CCNB1, CCNP, CD109, CDA, CDCA3, CDCA7, CDH11, CDKN3, CEBPD, CEMIP, CEMIP2, CENPA, CENPM, CHCHD10, CHRDL1, CHRNA5, CHST11, CHST15, CISD1, CLMN, CLYBL, COL12A1, COL4A3, COL4A4, COL4A5, COL4A6, COLGALT1, COTL1, CPOX, CREB3L2, CRISP3, CST6, CTDSPL, CTH, CTNNAL1, CTPS1, CXXC5, CYBRD1, CYP26B1, CYP2J2, CYRIA, DAPK1, DDIT4, DEPDC1, DEPDC7, DIO2, DKC1, DKK3, DNMT3L, DONSON, DPYD, DRAM1, DUSP4, DUT, DYSF, EBNA1BP2, EDNRB, EFEMP1, EHBP1, ELOVL6, ENOSF1, EPSTI1, EREG, ERLIN1, ERMP1, EVA1A, EXOC3L1, EXOC7, F3, FAM216A, FBXL18, FBXO31, FBXO32, FCN3, FGFR4, FRAS1, FXN, FXYD5, GABBR2, GALNT2, GALNT3, GAS6, GATA3, GATM, GCNT2, GINS4, GJA5, GJB1, GLT8D2, GP9, GRAMD2A, GRAMD2B, HEATR1, HEG1, HK2, HLCS, HPRT1, HPS3, HS6ST2, HSD3B1, HSPA4L, HSPD1, HSPG2, HTRA1, ICOSLG, IFIT1, IFRD2, IGFBP3, IGFBP4, IKBIP, IL27RA, INHBA, IPO4, IRX3, ITGA6, ITGBL1, JPH2, KCNJ15, KCNN4, KIF23, KLK5, KLK6, LAMB1, LAPTM4B, LIF, LIMA1, LIPA, LOXL2, LRP8, LUM, LYNX1, LYSMD2, MATN2, MB, MCAM, MELK, MFAP3L, MGST1, MID1, MKI67, MLPH, MMP28, MOB3B, MPHOSPH9, MPZL2, MT1H, MT1X, MTHFD1L, MUC1, MYBL1, MYO19, NCEH1, NDC1, NDE1, NEIL3, NEK6, NF2, NFE2L3, NFIC, NLRP3, NMU, NNMT, NOG, NPPB, NR2F2, NR3C1, NRK, NTN4, PAICS, PARP10, PCCB, PCGF5, PDE4B, PDE8A, PDGFRL, PDLIM1, PEX3, PGBD3, PGCKA1, PHLDB2, PIR, PLAAT3, PLAAT4, PLAC8, PLAT, PLCL2, PLEKHA2, PLEKHA7, PLOD2, PLPP3, POLE2, POU2F3, PRDX6, PRIM1, PRNP, PROSER2, PRPS1, PRSS23, PSMB9, PTGER2, PTGES, PTK7, PTN, PUDP, QSOX2, RAB27A, RASSF5, RIMS2, RIN2, RNF144B, ROR1, RRS1, S100A9, SCD5, SCHIP1, SF3A3, SFXN1, SH2D4A, SHCBP1, SKP2, SLC19A1, SLC22A4, SLC23A2, SLC25A15, SLC25A37, SLC26A2, SLC2A3, SLC39A4, SLC39A8, SLC4A5, SLC5A6, SLC6A6, SLC7A2, SLC7A5, SMC2, SOCS6, SOX7, SPARC, SPC25, SRPX2, STC1, SUCLA2, SULF2, SUSD2, SUSD3, TACSTD2, TAP2, TCP11L1, TFAP2A, TFDP1, TFF2, TGFB2, TGFBR2, TGFBR3, TGM2, THBD, THBS1, TIMP3, TKT, TMEM158, TMPO, TMX1, TNFRSF11B, TNFRSF19, TP73, TPD52, TRIM14, TRIP13, TSEN15, TYMS, UBASH3B, UBE2J1, UBE2L6, UCK2, UPK1B, UTY, VGLL1, WDR74, WWC1, ZBED2, ZG16, ZNF512B
